Paper: PMC6071638
Source: Rummagene, which extracts columns of genes from supplementary tables. Genes are given as human symbols even where the study used another organism, and not in the table's order.

Column: supp_gr.231100.117_Supplemental_Table9_IsoSeq_Details.xlsx-Gene_fusions_by_IsoSeq-Supplementary_Table_9_Gene_Fusions_detected_by_IsoSeq_analysis
Genes (117): ABHD2, ACBD6, ACTN4, ADAP2, ADK, AMZ2, ANK2, ANKRD36, AP4S1, ARB2A, ARFGAP2, ARHGAP27, ARHGAP32, ATAD5, AURKA, B3GALNT2, BLMH, BMPR1B, BPTF, CAB39, CCDC85C, CCN2, CDC25B, CDK12, CDK6, CEP44, CLDN7, CLIP1, CLK2, CLN3, CMTM8, CORO2A, CPEB4, CPNE1, CRABP2, CTSD, CYB5D1, CYTH1, DENND4B, DHX35, EEF1D, ELP5, ERBB2, ETFA, FAM120B, FASN, FBXL20, FBXL7, FBXW11, GOLGA4, GRAMD2A, GRIN3B, GSDMB, GTF2I, HDAC6, HIBADH, ICA1, IDS, IRF6, KCTD7, KLHDC2, KRABD1, KRT8, KYAT1, LRRFIP2, MLH1, MRPL13, MSANTD2, MTBP, MTSS1, MYO18A, NAA38, NAXD, NBPF1, NCOA2, NPIPB3, NPM1, NR4A3, NRIP1, NTM, PAGR1, PDE4D, PDE4DIP, PDE8A, PHF20, PIM3, PKIA, PLEKHM2, PLEKHN1, POLA1, PPP6R3, PREX1, PRKAB1, PROM2, PRR4, PSMA7, PTMA, RAB3GAP2, RABEP1, RABGAP1L, RAD51B, RPS7, RXRB, SAMD12, SLC16A4, SLC39A7, SLC45A4, SPATA17, SRGAP2, STAU1, STAU2, SUMF1, TBC1D31, TEFM, TMEM266, VMP1, WASHC4

Column: supp_gr.231100.117_Supplemental_Table9_IsoSeq_Details.xlsx-Gene_fusions_by_IsoSeq-Unnamed_1
Genes (107): ANKRD36C, ARHGAP32, CDK17, CLK2, COP1, CTNNA1, DHX35, DPH5, DYRK1A, EIF3H, ERBB2, ERGIC1, ETFA, FBXO8, GALT, GCNT1, GRAMD2A, HBS1L, ITCH, KHDC4, LENG8, MECOM, MTBP, NBPF20, NEDD9, NPM1, NR4A3, PAG1, PHACTR4, PHF14, PKP3, PPIL2, PRDM5, PREX1, PROM2, PRRC2C, RAB22A, RAB3GAP2, RARA, RBM12, RBM25, RBPMS, RCC1, RERE, RNF43, RPL13A, RPLP1, RPS26, RPS7, RXRA, RXRB, SAMD12, SAMD4B, SBDS, SDHC, SEMA6D, SLC16A4, SLC25A10, SLC39A7, SLC45A4, SMURF1, SND1, SNTB1, SPAG4, SRGAP2B, ST14, STRN3, SUMF1, SUPV3L1, SYNPO2, TANC2, TAS2R14, TATDN1, TBC1D7, TFAP2A, TIMM10B, TLK2, TM9SF1, TMBIM4, TMC6, TMEM165, TMEM259, TMEM266, TMPRSS4, TNPO2, TOX2, TPCN1, TPD52, TPD52L2, TRIO, TRPS1, TSC22D4, TUSC3, TXNRD1, TYW1, UBR1, VARS1, VPS13C, WASL, WSB1, WWC1, YTHDF1, YWHAZ, ZFP36L1, ZMYND11, ZNF704, ZNF800

Column: supp_gr.231100.117_Supplemental_Table8_COSMIC_Details.xlsx-COSMIC_gene_hits-Unnamed_5
Genes (358): ABI1, ABL1, ABL2, ACSL3, ACSL6, ACVR1, ACVR2A, AFDN, AFF1, AFF3, AFF4, AKAP9, AKT1, AKT2, ALK, APC, APOBEC3B, AR, ARHGAP26, ARHGEF12, ARID1A, ARID1B, ARID2, ASPSCR1, ASXL1, ATIC, ATM, ATP1A1, ATR, ATRX, AXIN1, BCL11A, BCL11B, BCL2, BCL6, BCL7A, BCL9, BCOR, BCR, BLM, BRAF, BRCA1, BRCA2, BRD4, BRIP1, CACNA1D, CAMTA1, CANT1, CARD11, CARS1, CASP8, CBFA2T3, CBFB, CBL, CBLB, CCDC6, CCNB1IP1, CCND2, CCND3, CDC73, CDH1, CDH11, CDK12, CDK6, CDKN2A, CEP43, CEP89, CHEK2, CLIP1, CLTC, CLTCL1, CNTRL, CREB1, CREB3L1, CREB3L2, CREBBP, CRLF2, CRTC1, CRTC3, CUX1, CYLD, DAXX, DDB2, DDR2, DDX10, DDX6, DNAJB1, DNM2, DNMT3A, DROSHA, EBF1, ECT2L, EGFR, EIF3E, ELN, EML4, EPS15, ERBB2, ERBB3, ERBB4, ERC1, ERCC2, ERCC4, ERG, ESR1, ETV1, ETV4, ETV5, ETV6, EXT1, EXT2, EZR, FANCA, FANCC, FANCD2, FAT1, FAT4, FBXW7, FCGR2B, FGFR2, FGFR4, FH, FHIT, FIP1L1, FLI1, FLT3, FLT4, FNBP1, FOXO3, FOXP1, FSTL3, FUS, GAS7, GMPS, GNAQ, GNAS, GOPC, GPC3, GPHN, GRIN2A, HEY1, HIF1A, HIP1, HLA-A, HOXA9, HOXC11, HOXC13, IDH1, IDH2, IKBKB, IL21R, IL6ST, IRF4, JAK1, JAK2, JAK3, JAZF1, KAT6A, KAT6B, KDM5A, KDM6A, KDSR, KIAA1549, KIF5B, KMT2C, KMT2D, KNL1, KRAS, KTN1, LASP1, LCP1, LEF1, LHFPL6, LIFR, LMO1, LMO2, LPP, LRP1B, LSM14A, LZTR1, MAML2, MAP2K1, MAP2K2, MAP2K4, MAP3K1, MAP3K13, MAPK1, MAX, MDM2, MDM4, MECOM, MET, MITF, MLF1, MLH1, MLLT10, MLLT3, MN1, MNX1, MRTFA, MSH2, MSH6, MSI2, MSN, MTCP1, MTOR, MUC1, MUTYH, MYC, MYH11, MYH9, MYO5A, NAB2, NACA, NBN, NCOA1, NCOA2, NCOR1, NCOR2, NF1, NFATC2, NFE2L2, NFIB, NIN, NOTCH1, NOTCH2, NPM1, NR4A3, NRG1, NSD1, NSD2, NT5C2, NTRK1, NTRK3, NUMA1, NUP214, NUP98, NUTM1, P2RY8, PAFAH1B2, PAX3, PAX5, PAX7, PBRM1, PBX1, PCM1, PDE4DIP, PDGFRA, PDGFRB, PER1, PICALM, PIERCE2, PIK3R1, PML, PMS1, PMS2, POT1, POU2AF1, PPARG, PPFIBP1, PPP6C, PRCC, PRDM16, PREX2, PRF1, PRRX1, PTEN, PTK6, PTPRB, PTPRC, PTPRK, PTPRT, PWWP2A, QKI, RABEP1, RAD51B, RAF1, RALGDS, RANBP17, RARA, RBM10, RECQL4, RET, RHOA, RMI2, RNF213, ROS1, RPN1, RSPO3, RUNX1, SDHC, SDHD, SETBP1, SETD2, SFRP4, SH3GL1, SHTN1, SLC45A3, SMAD2, SMAD3, SMARCB1, SMARCD1, SND1, SPECC1, SPEN, SPOP, SRC, SRGAP3, SS18, SS18L1, SSX1, STAG2, STAT3, STAT5B, STAT6, STIL, STK11, STRN, SYK, TBL1XR1, TBX3, TCF12, TCF3, TCF7L2, TERT, TET1, TET2, TFPT, TFRC, TGFBR2, THRAP3, TLX1, TMPRSS2, TOP1, TP63, TPM3, TPM4, TPR, TRIM24, TRIM33, TRIP11, TRRAP, TSHR, TTL, UBR5, USP8, VTI1A, WIF1, WRN, WWTR1, XPA, XPC, XPO1, YWHAE, ZBTB16, ZFHX3, ZNF331, ZNF521
